Paper: PMC3459649
Gene lists read by software from the paper's tables and supplementary files (Rummagene). Names were converted to human gene symbols, whatever the organism studied; row order is not kept.

Column: dds346.nxml--Protein
Caption: the substrate recognition domain and the enzymatic active site. Vertebrates have three α-subunit isoforms, P4HA**1**  Consequences of mutations in proteins involved in type IV collagen biosynthesisP4HA1Basement membranes lack type IV collagenP4HA2P4HA3P3H1P3H2Early onset cataractPeripheral vitro-retinal degenerationRetinal detachmentP3H3PLOD1HypotoniaAortic rupturePLOD2PLOD3Disrupted basement membranesAccumulation of type IV collagen in ERHSP47SPARCEarly cataract formationOsteopenia
Genes (11): P3H1, P3H2, P3H3, P4HA1, P4HA2, P4HA3, PLOD1, PLOD2, PLOD3, SERPINH1, SPARC
